Paper: PMC5441401
Source: Rummagene, which extracts columns of genes from supplementary tables. Genes are given as human symbols even where the study used another organism, and not in the table's order.

Column: MGG3-5-295.nxml--Gene
Caption: Whole exome sequencing (XomeDx, GeneDx) revealed a likely pathogenic 3 bp deletion (Chr**1**)  Whole exome sequence and comprehensive mitochondrial nuclear gene panel results. Table showing the location of variants found in the proband including cDNA change, protein change, in silico prediction algorithm results, zygosity, mode of inheritance, association with disease, ACMG variant classification, population frequency (ExAC and ESP), rs number, and ClinVar accession numberRYR1MT‐CO2SARS2AGKTIMM44PNPT1
Genes (5): AGK, PNPT1, RYR1, SARS2, TIMM44
